Paper: PMC8189934
Gene lists read by software from the paper's tables and supplementary files (Rummagene). Names were converted to human gene symbols, whatever the organism studied; row order is not kept.

Column: mmc2.xlsx-Sheet1-Supplementary_Table_3
Caption: Multimedia component 2
Genes (605): AARS1, ABCA1, ABCC2, ABCC9, ABCG1, ABI3BP, ACHE, ACTN2, ADAMTS4, ADAMTS9, ADAP1, ADCY10, ADGRG1, ADM2, ADM5, ADORA2A, AGAP6, AK4, AKR1B1, ALDH1L2, ALDH8A1, AMPD2, ANGPTL4, ANKRD10, ANKRD42, AOC2, AOC3, APBA3, APOE, ARFGAP1, ARFGAP3, ARFGEF3, ARHGAP26, ARHGEF2, ARMCX1, ASIC3, ASNS, ASPHD2, ASPRV1, ASS1, ATF3, ATF4, ATP2A1, AVIL, B3GNT5, B4GALT5, BAALC, BBC3, BCAT1, BCL2L10, BCL2L2-PABPN1, BEGAIN, BEST1, BEX2, BIRC3, BMPR1B, BNIPL, BRSK1, BTG1, C11orf96, C12orf56, C15orf62, C16orf46, C1orf54, C3, C3AR1, C5AR1, CA12, CA13, CAMSAP3, CARS1, CATSPERE, CAVIN4, CBS, CCDC154, CCDC17, CCDC40, CCDC62, CCL2, CCL5, CCL7, CCNB1IP1, CCND2, CCNP, CD22, CD55, CDK2AP2, CDKL3, CDR2, CDR2L, CDRT4, CEACAM19, CEBPB, CEBPG, CERT1, CFAP53, CFAP69, CFAP96, CFB, CH25H, CHAC1, CHKA, CHST1, CLDN1, CLEC2D, CLMP, CMYA5, CNKSR1, COPA, COPG1, CORIN, COX19, COXFA4L2, COXFA4L3, CREBRF, CRTC2, CSF2, CSF3, CTH, CTSL, CTSS, CXCL1, CXCL10, CXCL11, CXCL2, CXCL3, CXCL5, CXCL6, CXCL8, CYB561D2, CYP1A1, CYP27B1, CYRIA, DCAF4L1, DDIT3, DDIT4, DDX60, DEDD2, DGKI, DLL1, DLX2, DMGDH, DMPK, DNHD1, DRC8, DSP, DUSP10, DUSP16, DUSP8, DYRK3, E2F5, ECE2, ECM2, EHF, EIF1, EIF1B, EIF2AK3, EIF4EBP1, EIF5, ELFN1, ERN1, ESAM, ESM1, ESPNL, ESR1, FAM110B, FAM114A1, FAM167A, FAM194C, FAM229A, FAM241A, FAT1, FBXO32, FBXO39, FBXO6, FGF17, FGF18, FGF2, FHDC1, FICD, FKBP11, FN3K, FOS, FOSB, FOXC1, FZD4, G0S2, GABRR2, GADD45A, GALNT12, GALNT5, GARIN1A, GATA6, GCC1, GCH1, GCNA, GCNT4, GDF15, GEM, GFPT1, GFPT2, GK, GNB3, GNRH1, GOLGA2, GOLGA3, GOLGA5, GOLT1B, GPR35, GPR37L1, GPR68, GPT2, GRAMD4, GRIN2A, GSDMB, GTPBP2, GUCY1A2, HERPUD1, HEY1, HGD, HGFAC, HID1, HK2, HKDC1, HOXB9, HRK, HSD11B1, HSD17B1, HSD17B3, HSPBAP1, HYPK, IARS1, ICAM1, ICAM4, IDO1, IER3, IFI27, IFI44, IFI44L, IFIH1, IFIT2, IFITM1, IFITM10, IFRD1, IFT20, IGIP, IL11, IL15RA, IL18R1, IL1A, IL1B, IL1RAP, IL24, IL33R, IL36B, IL36G, IL6, IMPG2, INHBE, IQCN, IRAK2, IRF7, ISG15, ISG20, ITGA1, ITPR1, JMY, JUNB, JUND, KCND1, KCNG1, KCNJ14, KCP, KCTD15, KDELR3, KDM6B, KDM7A, KDR, KIF1A, KITLG, KLF15, KLF4, KLHDC7B, KLHL21, KLHL38, KRT10, KRTCAP3, KYNU, L3MBTL4, LACC1, LAMB3, LAMP3, LARP6, LDAF1, LGI4, LIF, LMAN1, LMO4, LONP1, LPCAT1, LRRC49, LRRN3, LSMEM1, LTBP1, LTF, LURAP1L, LUZP2, LZTS3, MAFB, MAFF, MAFG, MAGED1, MAP3K10, MAP3K8, MATN1, MCEE, MCTP1, MEI1, MFSD2A, MGAM, MGAT4C, MIB2, MID1IP1, MINAR1, MKNK2, MKX, MLXIPL, MMP10, MMP3, MMP9, MOCOS, MROH6, MRPS24, MSX1, MTHFD2, MUC12, MUC20, MX1, MX2, MXD1, MYLIP, N4BP3, NAMPT, NCBP3, NCF2, NDEL1, NEURL3, NFATC2, NFE2L1, NFIL3, NFKB2, NFKBIA, NFKBIB, NFKBIZ, NGF, NIPAL4, NKX3-1, NLGN3, NOD2, NOP53, NPC1, NPC1L1, NPIPB5, NR3C2, NRCAM, NSMAF, NUPR1, NXF1, OAS1, OAS2, OASL, OCLN, OLAH, OSCAR, OSGIN1, OSGIN2, OVGP1, P2RX7, P2RY11, PAPPA2, PAQR5, PARM1, PARP14, PCDH1, PCK2, PDIA5, PDXDC1, PGGT1B, PGM3, PHF1, PHGDH, PHLDA1, PID1, PIM3, PINLYP, PLA2G4A, PLA2G4C, PLIN2, PLPP3, PLPP5, PMAIP1, PMM2, PMS2, PNLIPRP3, PNPLA1, PNRC1, POLR3D, POPDC2, POU5F1, PPARA, PPARG, PPFIBP2, PPIF, PPIL6, PPP1R15A, PPP3CC, PPP4R4, PRDM16, PRKG1, PRKN, PRPH2, PSAT1, PSPN, PTGES, PTGS2, PTPDC1, PTPRH, PTPRN, PTPRR, PWWP2B, PYCR1, PYGM, QRICH2, RAB39B, RAB3IL1, RALA, RAPGEF3, RAPGEF4, RASD1, RASEF, RCN3, RCSD1, REC8, RELB, REM2, RHCG, RIPK2, RND3, RNF145, ROBO4, RORA, RRAD, RSAD2, RUNX3, S1PR1, S1PR3, SACK1G, SAMD11, SAXO4, SCN11A, SDCBP2, SEC24A, SEC24D, SELENOS, SERPINB7, SESN2, SH3BGR, SHC2, SHMT2, SIGLEC15, SIX4, SLAMF7, SLC12A8, SLC13A3, SLC17A9, SLC1A3, SLC1A5, SLC22A1, SLC22A14, SLC22A15, SLC22A23, SLC25A37, SLC30A4-AS1, SLC31A1, SLC35F6, SLC38A1, SLC38A5, SLC39A14, SLC39A7, SLC3A2, SLC41A2, SLC6A9, SLC7A11, SLC7A5, SLC8A2, SLCO2B1, SLFN5, SMAD7, SMCO2, SMOX, SNN, SNORC, SOD2, SORBS2, SOX5, SP140, SPACDR, SPDYA, SPHK1, SPINK1, SPX, SQSTM1, SSTR2, ST3GAL1, STC1, STC2, STEAP1, STX3, SUPV3L1, SUSD6, SYCP3, SYT1, SYT14, SYT7, TBL2, TCAP, TCIM, TCP11L2, TDRD6, TES, TFAP2E, TINCR, TLR2, TM6SF1, TMCC3, TMEM132A, TMEM151A, TMEM151B, TMEM200C, TMEM217, TMEM225B, TMEM263, TMEM268, TMEM39A, TMEM81, TMEM88, TMTC2, TNFAIP2, TNFAIP3, TNFAIP6, TNFRSF8, TNFRSF9, TNFSF13B, TNFSF14, TNFSF15, TNIP3, TPBG, TRAF1, TRIB3, TRIM25, TRIM36, TRIML2, TSLP, TTC29, TUBE1, TVP23B, TYMP, UBAP1L, UBC, UBE2QL1, UBQLNL, UCN2, UFM1, ULBP1, UNC5B, UNC5CL, UPP1, UST, VEGFA, VGF, VLDLR, VNN1, VWA5B2, WARS1, WFIKKN1, WHRN, WIPI1, WTAP, XAF1, XBP1, XPOT, XYLT1, YARS1, YIF1A, ZC3H11D, ZC3H12A, ZC3H12C, ZCCHC7, ZDBF2, ZDHHC11, ZFAND2A, ZFP2, ZNF365, ZNF581, ZNF805
